Paper: PMC3179433
Source: Rummagene, which extracts columns of genes from supplementary tables. Genes are given as human symbols even where the study used another organism, and not in the table's order.

Column: 1742-4933-8-6.nxml--Donor
Caption: an IFNg ELISpot assay on PBMC directly ex vivo. We analyzed the response to HLA-A**2**  Demographic characteristics of Control DonorsC1C2C3C4C5C6C7C8C9C10C11C12C13C14
Genes (9): SUPT20H, C3, C2, C6, C7, C9, C5, C4A, C12orf57
